Paper: PMC9886283 (part 108 of 238)
Gene lists read by software from the paper's tables and supplementary files (Rummagene). Names were converted to human gene symbols, whatever the organism studied; row order is not kept.

Column: Table1.XLSX-target_module_dn_symbol-Unnamed_64
Caption: Click here for additional data file
Genes (2411): AARS1 AATF ABCA6 ABCA7 ABCB6 ABCB7 ABCC1 ABCC8 ABCD1 ABCE1 ABCF3 ACACA ACAN ACAT1 ACBD3 ACBD4 ACE ACKR4 ACLY ACOT7 ACOT8 ACOT9 ACP5 ACSM5 ACTA2 ACTB ACTL6B ACTN4 ACTR1B ACTR6 ACVR1B ACVRL1 ACYP1 ADA ADAM10 ADAM11 ADAM17 ADAM30 ADAMTS3 ADAMTS9 ADAMTSL2 ADAP2 ADGRA2 ADGRB3 ADGRL4 ADH5 ADI1 ADM ADM2 ADPRH ADRB1 ADTRP AFG3L2 AFTPH AGBL5 AGFG1 AGO2 AGPAT4 AGPAT5 AGPS AHDC1 AHNAK2 AIFM1 AIMP2 AK2 AK4 AK5 AKAP13 AKAP7 AKR1A1 AKR1B10 AKR1C3 AKT1 ALDH18A1 ALDH1L1 ALDH3B1 ALDH7A1 ALDH9A1 ALDOA ALDOB ALDOC ALG6 ALKBH1 ALKBH4 AMBRA1 AMD1 AMOT ANAPC15 ANGEL1 ANGPT2 ANKRD2 ANKRD46 ANO2 ANP32A ANP32B ANP32E ANPEP ANXA10 ANXA11 ANXA5 ANXA7 ANXA9 AP1S2 AP2S1 AP3B2 AP4E1 AP4S1 AP5Z1 APBB2 APLNR APLP2 APOL3 APP APPL2 ARF1 ARF5 ARFIP2 ARG2 ARGLU1 ARHGAP25 ARHGAP35 ARHGAP45 ARHGDIG ARHGEF2 ARHGEF4 ARHGEF40 ARHGEF9 ARID3B ARL14 ARL15 ARL2 ARL4C ARL6IP1 ARL6IP4 ARL6IP5 ARMC6 ARMC7 ARMCX1 ARMCX6 ARMH3 ARNT2 ARPC1A ARPC1B ARPC2 ARPC4 ARPC5L ARPP19 ARSA ASCC3 ASF1B ASH2L ASIC2 ASNS ASNSD1 ASPM ASS1 ATAD2 ATF2 ATF5 ATF6B ATG5 ATIC ATOSB ATP11B ATP13A3 ATP1A1 ATP5F1C ATP5F1E ATP5IF1 ATP5MC1 ATP5MC2 ATP5MF ATP5MG ATP5MJ ATP5PB ATP5PD ATP5PO ATP6AP2 ATP6V0B ATP6V0E1 ATP6V1D ATP8B2 ATR ATRAID ATRNL1 AUNIP AURKA AURKAIP1 AURKB AXL AZGP1 AZIN1 B2M B3GAT1 B3GAT3 B4GALNT1 B4GAT1 B9D2 BAG3 BAG6 BANF1 BARD1 BARX2 BATF3 BAZ1B BBX BCAP29 BCAS2 BCL2L2 BCL7B BCL7C BDH1 BDH2 BEST1 BEX4 BFSP1 BHMT2 BICDL1 BIRC5 BLCAP BLK BLMH BLTP1 BLVRB BMAL1 BMP2 BNC2 BNIP3 BNIP3L BORA BRCA1 BRD8 BRD9 BRINP1 BRPF1 BRWD1 BST1 BTBD1 BTF3 BTG2 BTG3 BTN2A1 BTN3A2 BUB1 BUB1B BUD23 BZW1 C10orf95 C11orf24 C12orf43 C1GALT1 C1QBP C1S C1orf54 C21orf91 C2CD3 C2CD5 C4BPA C6orf47 CA12 CA2 CA5B CA9 CAAP1 CABYR CACFD1 CACNA1C CACNA1G CACNG3 CALB2 CALCRL CALML4 CAMK1G CAMK2N1 CAMP CAMSAP2 CANT1 CAP1 CAPN11 CAPZB CARD14 CARM1 CARS1 CASC3 CASK CASP1 CASP4 CASP5 CAV1 CBFA2T2 CBFA2T3 CBFB CBX3 CBX6 CCDC15 CCDC25 CCDC47 CCDC59 CCDC6 CCDC68 CCDC81 CCDC85B CCL11 CCL20 CCN5 CCNA2 CCNB1 CCNB2 CCND1 CCNH CCNJL CCPG1 CCR2 CCR4 CCRL2 CCT2 CCT3 CCT4 CCT5 CCT6A CCT7 CD151 CD164 CD180 CD1D CD1E CD22 CD226 CD28 CD320 CD3E CD40 CD59 CD81 CD8A CD93 CDC123 CDC20 CDC25A CDC25C CDC40 CDC42 CDC42BPA CDC42EP3 CDC42EP4 CDC45 CDCA3 CDCA4 CDCA8 CDCP1 CDH15 CDH8 CDK1 CDK2AP2 CDK3 CDK4 CDK8 CDKN2B CDKN3 CDON CDV3 CEBPA CEBPZ CELSR1 CELSR3 CEMIP2 CEND1 CENPF CENPM CENPN CENPT CENPU CEP104 CEP164 CEP170 CEP250 CEP68 CERS4 CFAP69 CFD CFH CHAC1 CHAF1B CHD5 CHD7 CHERP CHGA CHKB CHL1 CHMP2A CHMP2B CHMP4A CHMP7 CHORDC1 CHPF CHST1 CHST7 CIAPIN1 CIRBP CIRSR CISD1 CISH CKAP2 CKAP4 CKAP5 CKS1B CKS2 CLCC1 CLCN7 CLDN5 CLDN8 CLDND1 CLIC1 CLIC2 CLIC4 CLMN CLN3 CLPP CLPTM1 CLSTN1 CLSTN2 CLTB CLTC CLTCL1 CLUL1 CMC2 CMTM6 CNDP2 CNKSR1 CNOT1 CNOT7 CNOT9 CNP CNPPD1 CNR2 CNTLN CNTN2 CNTNAP2 CNTRL COA1 COA3 COASY COIL COL15A1 COL4A4 COL6A3 COL8A2 COL9A2 COMMD3 COMMD8 COPB2 COPE COPS7A COPS7B COPZ1 COQ10B COQ2 COQ4 COQ9 CORO1A CORO1C COTL1 COX11 COX15 COX16 COX6B1 COX7A2 COX7B COX8A CPE CPLANE1 CPM CPNE3 CPQ CPSF4 CPSF6 CREB1 CRHBP CRISP2 CRK CRLF3 CRTC1 CRTC3 CRY1 CRYZ CRYZL1 CSDE1 CSE1L CSF2RB CSK CSNK1E CSPG4 CSPP1 CSRNP2 CSRP1 CST3 CSTB CTAGE9 CTBP1 CTCF CTF1 CTH CTNND1 CTPS1 CTSK CTSL CTSS CUL4A CUL4B CUL7 CWH43 CXXC1 CYB561 CYB5R2 CYBA CYBC1 CYC1 CYLD CYP2E1 CYP4B1 CYP51A1 CYTH1 CYTIP DAG1 DAGLA DAPK2 DAZAP1 DBN1 DBR1 DCAF6 DCAF8 DCHS1 DCK DCLK2 DCPH1 DCPS DCTD DCTN2 DCTN4 DDIT4 DDO DDT DDX10 DDX39A DDX46 DDX50 DDX54 DDX56 DECR1 DELE1 DENND1B DENND3 DENND4C DENR DEPDC5 DEPP1 DERL1 DERL2 DET1 DFFA DGKA DGKD DHCR7 DHPS DHRS1 DHRS3 DHX35 DHX8 DIAPH1 DIP2C DIXDC1 DKC1 DKK1 DKK2 DLD DLG4 DLG5 DLGAP1 DLGAP5 DLL3 DLST DMAC2 DNAH17 DNAH6 DNAJA1 DNAJA2 DNAJA3 DNAJB1 DNAJB4 DNAJC10 DNAJC22 DNAJC28 DNAJC9 DNALI1 DNMT3A DNPH1 DOC2A DOCK6 DOCK9 DOLK DPH2 DPM1 DPM2 DPP6 DPYSL2 DRAP1 DRC3 DSG2 DTL DTYMK DUOX2 DUS4L DUSP12 DUSP4 DUSP6 DYNC1H1 DYNC1I1 DYNC1I2 DYRK1A DYRK1B DYSF EAPP EBI3 EBNA1BP2 EBP ECD ECE1 ECHS1 ECM2 ECPAS EDEM1 EDF1 EDIL3 EDNRA EEA1 EED EEF1AKMT3 EEF1D EEF1E1 EFEMP1 EFHD2 EFNA1 EFNB3 EFR3B EGFL6 EHD2 EHD3 EHHADH EIF1 EIF2B1 EIF2B4 EIF2S2 EIF2S3 EIF3B EIF3E EIF3F EIF3I EIF3K EIF3M EIF4EBP1 EIF4EBP2 EIF4G3 EIF4H EIF5 EIF5A ELAC2 ELAVL3 ELF4 ELSPBP1 EMC6 EMC8 EMC9 EMP3 ENO1 ENOPH1 ENTPD4 ENTR1 ENY2 EP400 EPB41L1 EPB41L2 EPHA4 EPRS1 ERBB2 ERCC6L ERH ERMAP ERN1 ERO1A ERO1B ESPL1 ETF1 ETNK2 ETNPPL ETV6 EVA1B EVI2A EVL EXOC7 EXOSC5 EXOSC9 EXT1 EYA3 EZH2 FABP5 FAHD2A FAM110B FAM111A FAM117A FAM131B FAM216A FAM3A FAM50B FAM8A1 FANCI FANCL FAU FBP1 FBXL18 FBXO2 FBXO21 FBXO22 FBXO3 FBXO42 FBXO5 FCGBP FDFT1 FECH FEM1C FEN1 FERMT1 FERMT2 FEZF2 FFAR3 FGD1 FGD2 FGF7 FHL2 FHL5 FHOD3 FIBP FILIP1L FIRRM FKBP10 FKBP3 FKBP5 FKBP8 FKBPL FKTN FLII FLNA FMNL1 FNDC4 FOLR1 FOXD2 FOXG1 FOXM1 FOXN1 FPGS FPGT FPR3 FRMPD4 FSTL3 FTO FUBP1 FUT1 FUT6 FXN FXR1 FXR2 FXYD3 FXYD7 G6PC3 G6PD GAA GABARAPL2 GABPB1 GABRA4 GABRA5 GABRB1 GABRG2 GABRP GAK GALE GALK2 GALNT10 GAN GAS1 GAS7 GATD3 GBF1 GBP2 GBX2 GCKR GCLC GCLM GCNT3 GDAP1L1 GDF15 GDI2 GDPD2 GEMIN4 GEMIN6 GET1 GFPT2 GGH GGT5 GID4 GID8 GINS3 GJA1 GJA5 GLA GLB1L GLOD4 GLRX3 GLRX5 GLUD1 GLYR1 GMPPA GNA15 GNAQ GNAS GNB2 GNG10 GNG13 GNL3 GNPAT GNPDA1 GNRH1 GNS GOLGA5 GOLPH3L GOLT1B GOSR2 GPATCH1 GPATCH2 GPATCH8 GPBP1L1 GPHN GPI GPLD1 GPN1 GPN2 GPN3 GPR153 GPR157 GPR176 GPR37 GPR87 GPSM2 GPX2 GPX4 GRAP GRB14 GRB2 GRB7 GRIA4 GRIK4 GRK4 GRSF1 GSAP GSDMB GSK3B GSS GSTK1 GSTM5 GTF2A2 GTF2F2 GTF2H5 GTF2IRD1 GTPBP3 GTPBP4 GTPBP8 H1-2 H2BC11 H2BC12 H3-3B HAAO HACD3 HADH HARS1 HARS2 HAS2 HAT1 HAUS4 HBQ1 HCFC2 HCLS1 HDAC2 HDAC5 HDAC6 HDAC9 HDDC2 HDGF HDGFL3 HEBP2 HECA HECTD3 HEMK2 HEXB HIGD1B HINFP HIP1R HLA-C HMG20A HMG20B HMGA2 HMGB1 HMGCS1 HMGXB3 HMMR HMOX1 HNRNPA1 HNRNPA2B1 HNRNPF HNRNPU HOXA2 HOXA4 HOXA5 HOXB2 HOXB3 HOXC6 HOXD11 HOXD3 HOXD9 HP1BP3 HPF1 HPS1 HPSE HPSE2 HS2ST1 HSD11B2 HSD17B12 HSD17B14 HSD17B2 HSF2 HSF4 HSP90AA1 HSPA12A HSPA13 HSPA5 HSPA8 HSPA9 HSPB3 HSPB7 HSPD1 HSPE1 HTATIP2 HTR1E HYOU1 IARS2 ICAM1 ICAM2 ICAM3 IDH1 IDI1 IDUA IFIT1 IFRD1 IFRD2 IFT27 IFT38 IFT52 IFT57 IGF2R IGSF9B IKZF3 IL10 IL12RB2 IL15RA IL16 IL17RC IL18R1 IL36R ILK ILRUN IMPDH1 IMPDH2 INA ING4 INHBA INO80B INPP1 INSM1 INTS14 INTS3 INVS IP6K2 IPCEF1 IQSEC2 IRF1 IRF6 ISG20 ISYNA1 ITGA1 ITGA9 ITGAV ITGB1 ITGB1BP1 ITGB5 ITGB8 ITPKA ITPR3 ITPRID2 JADE2 JADE3 JAG1 JAK3 JCAD JMJD6 JPT1 JTB JUND KARS1 KAT6A KATNA1 KBTBD2 KBTBD4 KCNA1 KCNAB3 KCND2 KCND3 KCNG1 KCNH2 KCNH6 KCNJ2 KCNJ8 KCNK1 KCNMB3 KCNMB4 KCNN1 KCTD12 KCTD17 KCTD5 KDELR2 KDM1A KDM2A KDM5B KDM6B KEAP1 KHDC4 KIF11 KIF14 KIF20A KIF20B KIF22 KIF23 KIF2A KIF2C KIF4A KIFBP KIFC3 KIRREL1 KLF13 KLF3 KLF8 KLHDC2 KLHL24 KLHL29 KLK11 KLRC3 KMO KMT2A KNOP1 KPNA2 KPNA5 KRI1 KRR1 KRT10 KRT31 KRT32 KRT7 KRT76 KTN1 L1CAM LAG3 LANCL1 LARP1 LARP4 LARP7 LARS2 LASP1 LBH LBR LCAT LCOR LDHA LDHB LDLRAD4 LEF1 LETMD1 LGALS3 LGALS3BP LGALS4 LGMN LIAS LILRB2 LIPA LMO1 LOXL2 LPAR3 LPAR6 LPGAT1 LPXN LRBA LRIG2 LRP12 LRPAP1 LRRC49 LRRC59 LRRC61 LRRK1 LRRN3 LSM1 LSM2 LSM3 LSM4 LSM5 LSM8 LST1 LTB LTB4R LTBP1 LTBP3 LTN1 LUC7L2 LUZP2 LY6E LY6G5C LY6G6C LYPLA1 LYRM1 LYRM4 LZTR1 LZTS3 MACROD1 MAD1L1 MAD2L1 MADCAM1 MAEA MAG MAGI2 MAGOHB MAK16 MAN1A1 MANBA MANEA MAOA MAP3K11 MAP3K7CL MAP4K2 MAP4K3 MAP4K5 MAP7 MAP9 MAPK1IP1L MAPK6 MAPK7 MAPK8 MAPK9 MAPKAPK5 MAPKBP1 MAST2 MAT2A MB MBTD1 MBTPS1 MCM3AP MCM4 MCM5 MCUB MDFIC MDM4 ME1 ME2 MEAF6 MECR MED12 MED17 MED20 MED25 MED6 MED9 MEGF6 MEN1 METAP1 METRN METTL1 METTL17 METTL22 METTL25B METTL3 METTL9 MEX3C MEX3D MFAP3 MFAP4 MGAT3 MGAT4B MIA3 MICAL1 MICAL3 MICU2 MID2 MILR1 MKI67 MKKS MKNK2 MKRN1 MKRN2 MLEC MLF2 MLST8 MMP15 MMP16 MMP2 MMP24 MMP28 MNS1 MNX1 MPHOSPH9 MPRIP MPZL1 MRM2 MRPL12 MRPL13 MRPL15 MRPL17 MRPL18 MRPL19 MRPL22 MRPL23 MRPL42 MRPS11 MRPS12 MRPS16 MRPS2 MRPS28 MRPS34 MRPS35 MRPS7 MSANTD2 MSH3 MSR1 MT3 MTA1 MTCL1 MTERF3 MTHFD2 MTHFSD MTR MTSS1 MUTYH MVB12B MYBL2 MYBPC1 MYC MYCBP MYCL MYF5 MYG1 MYH7B MYLK3 MYNN MYO10 MYO1C MYO5C MYOC MYOZ2 N4BP1 NAA15 NAA50 NACAD NAGA NAIP NASP NAT9 NCAN NCAPD3 NCAPG NCAPH NCBP3 NCDN NCF2 NCKAP1 NCOA3 NCR3 NDC1 NDN NDOR1 NDRG4 NDUFA1 NDUFA10 NDUFA3 NDUFA8 NDUFAB1 NDUFAF3 NDUFAF4 NDUFB1 NDUFB2 NDUFB3 NDUFB6 NDUFS8 NEB NEBL NECTIN1 NEIL3 NELFA NEU3 NF2 NFATC4 NFKBIB NFX1 NFYA NHERF1 NHERF2 NHLRC2 NHP2 NIF3L1 NIPAL2 NIPBL NIPSNAP1 NIPSNAP2 NISCH NIT1 NKRF NKX3-1 NME3 NME4 NMI NMRK1 NMT1 NMU NOC3L NOCT NOL12 NONO NOP16 NOP2 NOP56 NOSIP NOTCH1 NOTCH4 NPL NPM3 NPR2 NPRL3 NPTX2 NPY1R NR1D2 NR2F2 NR2F6 NR5A2 NR6A1 NRBF2 NRDC NRIP1 NRIP2 NRP1 NRXN2 NSD2 NSD3 NSG1 NT5DC2 NTF3 NUBP1 NUCB1 NUCKS1 NUDC NUDCD3 NUDT13 NUDT18 NUDT2 NUMB NUP160 NUP188 NUP205 NUP214 NUP37 NUP54 NUP58 NUP85 NUP88 NUP93 NVL NXN OARD1 OAZ1 OAZ2 OCEL1 OCRL OGDHL OGFOD2 OGG1 OIP5 OLFML1 OLFML2A OPA1 OPLAH OPRL1 OPTN OR10H3 ORAI2 ORC3 ORC5 ORC6 OS9 OSBPL10 OSBPL1A OSBPL9 OTUD3 OTUD4 OXA1L OXLD1 OXSR1 P2RX1 P2RY14 P4HA2 P4HB P4HTM PAAF1 PABPC4 PACS1 PAFAH1B3 PAIP2B PAK4 PAK5 PALM PAPOLG PAPSS2 PAQR6 PARM1 PARN PARP1 PARP11 PARP2 PARVA PATZ1 PAXIP1 PBK PCBD1 PCCB PCDHB3 PCDHB6 PCLAF PCM1 PCMT1 PCNA PCNX1 PCP4 PCSK6 PCSK7 PCYOX1L PDE1B PDE4D PDE5A PDE6B PDE8A PDGFB PDHX PDK2 PDLIM2 PDPN PDPR PDS5A PDS5B PDSS2 PDYN PDZD7 PDZK1IP1 PEBP1 PEG10 PER1 PER2 PERP PEX19 PEX26 PEX3 PFDN2 PFDN4 PFKFB1 PFKL PFKP PGAM1 PGD PGGHG PGK1 PGM5 PGPEP1 PGRMC1 PHB1 PHB2 PHC1 PHKA2 PHKB PI4K2A PIAS4 PIGA PIGB PIGP PIGQ PIGV PIK3C2B PIK3CA PIK3R1 PIK3R4 PIK3R5 PITPNB PITRM1 PKM PKP1 PKP2 PLA2G2A PLA2G4A PLAAT3 PLAC8 PLAUR PLCL2 PLEKHG3 PLEKHH3 PLEKHM1 PLEKHO1 PLEKHO2 PLIN2 PLK1 PLOD2 PLOD3 PLPBP PLPPR4 PLSCR3 PLXNB2 PMEPA1 PMM2 PNMA1 PNP PNPLA2 PNRC1 POFUT1 POGLUT1 POLA1 POLA2 POLD2 POLE2 POLG2 POLR1E POLR2H POLR2I POLR2J POLR2K POLR2L POLR3D POLRMT POMGNT1 POP4 POP5 PPA2 PPARA PPAT PPCS PPIA PPIB PPIC PPIE PPM1D PPM1E PPP1CA PPP1CC PPP1R10 PPP1R12B PPP1R14B PPP1R17 PPP1R37 PPP2CA PPP2CB PPP2R2A PPP2R3A PPP2R3C PPP2R5C PPP2R5D PPP3CA PPP4R1 PPP6R3 PPRC1 PPWD1 PRAF2 PRC1 PRDM13 PRDM2 PRDX1 PRDX4 PRELID3A PREPL PRKAB2 PRKD2 PRKDC PRMT1 PRMT2 PRMT7 PRODH PRPF4 PRPF8 PRSS16 PRSS23 PRUNE2 PSIP1 PSMA3 PSMA4 PSMA5 PSMB3 PSMB6 PSMB8 PSMD10 PSMD11 PSMD13 PSMD3 PSMD4 PSMD5 PSMD9 PSME3 PSMG1 PSMG2 PSRC1 PSTPIP2 PTBP1 PTCD2 PTCH1 PTDSS1 PTK2B PTMA PTOV1 PTP4A2 PTP4A3 PTPA PTPN1 PTPN12 PTPN18 PTPN4 PTPN7 PTPRD PTPRN PTTG1 PUF60 PUM1 PURA PUS1 PWP1 PYCR3 PYGL PYGO1 QDPR QRSL1 R3HCC1L R3HDM4 RAB11A RAB11B RAB11FIP2 RAB17 RAB33B RAB36 RAB3D RAB3GAP2 RAB5A RAB7A RACGAP1 RAD51D RAD9A RAE1 RAF1 RAI2 RALA RALGAPA1 RALY RAMP1 RAMP2 RAN RANBP10 RARA RARRES2 RASA1 RASA2 RASAL1 RASGRP2 RASSF8 RBBP4 RBBP7 RBFA RBM14 RBM15B RBM28 RBM34 RBM42 RBM5 RBM8A RBMX RBPJ RCHY1 RCN1 RCN2 RDH11 RECQL4 REEP4 REM1 RER1 RESF1 REST RETREG3 REXO2 REXO4 RFC1 RFC2 RFC3 RFK RFTN1 RFX3 RGCC RGS12 RGS2 RHBDF1 RHEB RHOA RHOBTB1 RHOBTB3 RHOD RHOF RIBC2 RIDA RIMS3 RING1 RLIG1 RND3 RNF11 RNF114 RNF122 RNF13 RNF19B RNF24 RNF25 RNF44 RNF6 RNF8 RNFT2 RNGTT RNH1 RNMT RNPS1 ROBO1 RORA RORC RPA1 RPA4 RPAP3 RPH3AL RPIA RPL12 RPL15 RPL18 RPL19 RPL23A RPL24 RPL28 RPL3 RPL30 RPL35 RPL35A RPL37 RPL38 RPL6 RPLP1 RPLP2 RPN1 RPP30 RPRD1A RPS12 RPS15A RPS19 RPS2 RPS23 RPS24 RPS27 RPS27L RPS29 RPS3A RPS4X RPS4Y1 RPS6KA1 RPS6KA6 RPS9 RPSA RRAGA RRM1 RRP15 RRP8 RSF1 RSL24D1 RSU1 RTN2 RTRAF RUNX1T1 RUNX2 RUSC2 RWDD2A RYBP S100A3 S1PR5 SACM1L SACS SAE1 SAFB2 SAMD4B SAMSN1 SAP30 SAR1A SAV1 SBSPON SCAF11 SCAF8 SCAMP1 SCAMP3 SCAMP5 SCAND1 SCARF1 SCCPDH SCG2 SCG5 SCGB1D2 SCN3B SCNN1D SDAD1 SDC3 SDF4 SDHB SDR39U1 SEC11A SEC24A SEC31A SEC61A1 SEC61G SEC63 SELENOP SEMA6B SENP6 SERF2 SERINC1 SERPINB3 SERPINE1 SETD5 SETDB1 SEZ6L SF3A3 SF3B3 SFXN3 SGCA SGCB SGK1 SGSH SH3BGR SH3BGRL3 SH3BP1 SH3BP2 SH3BP4 SHB SHMT2 SHOC2 SHOX2 SHQ1 SIDT2 SIGIRR SIGLEC1 SIGLEC7 SIGLEC8 SIL1 SIM1 SIN3B SINHCAF SIRT4 SKIC3 SKIC8 SKP1 SLAMF7 SLAMF8 SLC11A2 SLC12A7 SLC15A3 SLC16A2 SLC16A7 SLC17A6 SLC17A9 SLC19A2 SLC20A1 SLC22A17 SLC22A5 SLC24A2 SLC25A10 SLC25A17 SLC25A23 SLC25A32 SLC25A4 SLC25A44 SLC25A46 SLC27A2 SLC2A11 SLC2A6 SLC30A5 SLC35A5 SLC35B1 SLC35E1 SLC35E2B SLC35F2 SLC37A4 SLC38A1 SLC38A7 SLC39A4 SLC39A6 SLC3A2 SLC47A1 SLC4A1AP SLC4A3 SLC52A1 SLC67A1 SLC6A12 SLC6A16 SLC6A8 SLC6A9 SLC75A1 SLC7A4 SLC7A8 SLC9A7 SLC9A8 SLC9D1 SLCO4A1 SLIRP SLITRK3 SMARCA1 SMARCA4 SMARCD2 SMC2 SMC4 SMCO4 SMG6 SMG8 SNAI2 SNAP29 SNCB SNCG SNF8 SNRNP40 SNRNP70 SNRPA SNRPA1 SNRPC SNRPD1 SNRPE SNRPF SNTB2 SNU13 SNW1 SNX17 SNX6 SNX7 SOD2 SORCS3 SORL1 SOS1 SOWAHC SOX18 SOX4 SPACA9 SPAG6 SPAG7 SPATA7 SPATS2L SPDL1 SPI1 SPIDR SPINT2 SPON2 SPOUT1 SPR SPTAN1 SPTBN4 SQLE SQSTM1 SREBF1 SREK1 SRGAP2 SRGAP3 SRM SRPK3 SRPRB SRPX2 SRRM1 SRRT SRSF3 SRSF5 SRSF6 SRSF7 SS18 SSB SSBP1 SSBP3 SSNA1 SSR1 SSRP1 SST ST3GAL4 ST7 STAG1 STAMBP STAR STARD5 STARD7 STC1 STEAP1 STIL STK10 STK25 STK26 STMN1 STMN4 STON1 STX12 STX16 STX17 STX2 STX4 STXBP1 SUCLG1 SULF1 SUOX SUPT16H SUPT4H1 SUPV3L1 SURF2 SUV39H1 SVEP1 SYNC SYNCRIP SYNDIG1 SYNE3 SYNGR1 SYNGR2 SYNRG SYPL1 SYT5 SZT2 TACC3 TAF1A TAF1C TAF1D TAF2 TAF9 TARBP2 TARS1 TARS2 TATDN2 TAX1BP3 TBC1D16 TBC1D4 TBC1D8B TCEAL4 TCERG1 TCFL5 TCN2 TCOF1 TCP11L1 TDP1 TEAD3 TEK TEKT2 TENT4A TEP1 TERF2IP TES TESK1 TEX10 TEX2 TEX261 TEX264 TFAP2C TFDP1 TFDP2 TFPI2 TFPT TGFBI TGIF2 TGM3 THEM6 THEMIS2 THNSL2 THRA THUMPD2 THYN1 TIA1 TIAL1 TIMCC TIMELESS TIMM13 TIMM23 TIMM9 TIPIN TJAP1 TJP3 TK1 TK2 TKT TLCD3A TLE1 TLK2 TM9SF3 TMBIM4 TMBIM6 TMCO1 TMED1 TMED2 TMED3 TMEM109 TMEM11 TMEM120B TMEM123 TMEM127 TMEM132A TMEM14B TMEM161A TMEM164 TMEM184C TMEM185B TMEM214 TMEM258 TMEM268 TMEM33 TMEM35A TMEM50A TMEM53 TMEM59L TMEM97 TMLHE TMOD2 TMPO TMUB2 TMX1 TMX2 TNF TNFAIP8 TNFRSF10B TNFSF14 TNIP1 TNK2 TNKS TNNI3K TNS1 TNS4 TOMM20 TOMM34 TOMM70 TOP1 TOP2A TOR1AIP1 TP53BP1 TP73 TPCN1 TPI1 TPM1 TPRKB TPST2 TPX2 TRAK2 TRANK1 TRAP1 TRAPPC13 TRAPPC14 TRAPPC3 TREM2 TRIB1 TRIB2 TRIB3 TRIM13 TRIM28 TRIM32 TRIM45 TRIM46 TRIM52 TRIM62 TRIP12 TRIP6 TRMT2B TRMU TRPM1 TRPV4 TSC22D2 TSEN34 TSHZ2 TSLIG3A TSN TSPAN12 TSPAN2 TSPAN3 TSPAN31 TSPAN4 TSPYL1 TSR1 TTC1 TTC3 TTI1 TTI2 TTLL1 TTLL12 TTLL4 TUBA1A TUBA1B TUBA8 TUBB TUBB4A TUBB6 TUBG1 TXK TXLNA TXLNG TXNDC15 TXNDC9 TXNL1 TXNL4A TXNRD1 TYMS TYROBP UAP1 UBAP1 UBE2A UBE2C UBE2D3 UBE2E1 UBE2G1 UBE2I UBE2L3 UBE2N UBE2S UBE2V2 UBE2Z UBE3C UBP1 UBR4 UBR5 UCHL5 UCK2 UCN UEVLD UFM1 UGDH UGGT2 UMPS UNG UQCC1 UQCR10 UQCR11 UQCRB URB1 URGCP URM1 UROD UROS USF2 USO1 USP1 USP20 USP22 USP25 USP27X USP39 USP49 UTP14A UTP18 UTP3 UXT VAMP5 VAMP7 VAMP8 VAPA VASP VAT1 VBP1 VCP VCPIP1 VDAC1 VDAC3 VEGFA VEGFD VGF VGLL4 VILL VIP VIPAS39 VIPR2 VKORC1 VOPP1 VPS33B VPS35L VPS4A VPS72 VRK1 VSIG4 VTI1B WAC WASHC4 WASHC5 WDHD1 WDR1 WDR19 WDR26 WDR43 WDR44 WDTC1 WIPF2 WNT6 WNT7A WSB2 WSCD1 WWTR1 XAF1 XBP1 XCL1 XDH XPO1 XPO7 XPOT XRCC1 XRCC5 XYLT1 XYLT2 YAF2 YARS1 YBX3 YEATS2 YIPF3 YIPF5 YJU2B YKT6 YME1L1 YTHDF2 YWHAB YY1 ZBTB11 ZBTB17 ZBTB22 ZBTB38 ZBTB48 ZC3H13 ZC3H3 ZC3H4 ZC3H7A ZDHHC3 ZDHHC6 ZER1 ZFAND1 ZFAND6 ZFP37 ZFYVE21 ZKSCAN3 ZKSCAN4 ZKSCAN5 ZMIZ1 ZMYND10 ZMYND11 ZNF106 ZNF107 ZNF112 ZNF132 ZNF135 ZNF154 ZNF16 ZNF174 ZNF189 ZNF202 ZNF207 ZNF212 ZNF215 ZNF232 ZNF234 ZNF239 ZNF264 ZNF282 ZNF334 ZNF34 ZNF343 ZNF365 ZNF391 ZNF394 ZNF395 ZNF415 ZNF419 ZNF426 ZNF432 ZNF440 ZNF460 ZNF557 ZNF593 ZNF623 ZNF646 ZNF667 ZNF696 ZNF75D ZNF787 ZNHIT2 ZNHIT3 ZSCAN16 ZSCAN31 ZSCAN9 ZSWIM1 ZW10 ZWILCH ZWINT ZXDC
